Paper: PMC9405328
Gene lists read by software from the paper's tables and supplementary files (Rummagene). Names were converted to human gene symbols, whatever the organism studied; row order is not kept.

Column: animals-12-02063.nxml--Gene
Caption: PCR system (Thermo Fisher Scientific, Waltham, MA, USA). The primer sequences are listed in **Table 1**  Primer sequencesACCACOX1ATGLC/EBPαCD36CPT1AFASFPNFSP27FtHFtLGAPDHHepcidinHSLIL-1βIL-6iNOSLPLPerilipin2PPARαPPARγSCD1TNF-α
Genes (12): ACOX1, CD36, CIDEC, CPT1A, FAS, GAPDH, IL6, LIPE, LPL, PNPLA2, SCD, SLC40A1
